Paper: PMC12661044 (part 1 of 12)
Gene lists read by software from the paper's tables and supplementary files (Rummagene). Names were converted to human gene symbols, whatever the organism studied; row order is not kept.

Column: 41598_2025_23435_MOESM1_ESM.xlsx-Unique_Terms_S1-Down_regulated
Genes (6): ADRB2 ME2 EGFR ITGAV ITGA2 PPP3CA

Column: 41598_2025_23435_MOESM8_ESM.xlsx-Paclitaxel_CNA-Gene_Symbol; 41598_2025_23435_MOESM8_ESM.xlsx-Paclitaxel_Mutation-Gene_Symbol
Genes (842): TAGLN CCL3 ATP8B1 PLCG2 ARHGEF6 MMP14 TMEM98 CD59 TMEFF2 GNPDA1 MGST1 SOWAHC TRAF3IP3 YES1 TNFRSF11B ITGB5 MID1 BIN2 COL4A1 BAG3 BTK LTBP2 APLP2 EXT1 TM6SF1 SLC44A3 AHNAK GLCCI1 DLC1 EFEMP1 BCAR3 SEMA3A FAM117A CTDSPL DPYSL3 SVIL PDP1 BCL2 RAMP1 LAMB2 ATP1B1 KIF15 NCF4 INTS6L PPP3CA NT5E CAMK2N1 PARVA PLEKHA1 CTNNA1 PLS3 PACSIN3 TNFRSF21 HCFC1R1 GIMAP7 HSPB8 POU2AF1 ITGAL LDAF1 TWIST1 NEK6 WLS PLOD1 SLAIN1 TRIM2 LIMA1 CSAG1 PTPN6 ANXA3 MICAL1 CHI3L2 ALDH3A2 AXL NIBAN2 EMP2 PRKAG2 RAB38 HSPA1B DHX32 EPHA2 BCL9L CCND1 PXDC1 CTBP2 IGFLR1 EAF2 PLAUR PRXL2C SH3PXD2B ME1 TGIF1 MT1E CLIP4 LAYN SNX7 GNG12 KRT18 NFIB KRT15 EZH2 GDF15 SAT1 P2RX5 PIR RAB34 CORO1A CRABP2 RBMS3 PKP3 FZD7 CRAT PLPP3 SPINT2 PRKCB CDC42BPB LOXL1 STK10 TUBB2A VASN CD109 GPX8 ST8SIA4 GATA6 FYN MUC20 RBPMS STARD10 MYLK PTPN12 HSPA2 UPP1 TLE1 TPST1 MTUS1 TGM2 LAMC1 C16orf54 CTSB ST6GAL1 STEAP1 TSPAN8 LAMC2 WWC1 BAMBI SERPINE1 SHC1 GIMAP2 JUN EVI2B HTRA3 MB CLDN7 IRF8 KRT8 CXCL2 PLPP2 YAP1 PALLD IGLL1 BEX1 PAWR CTSL CLDN4 TGFBI NFKBIZ DUSP2 SPR RAG1 RND3 PMP22 MARCKS DDR1 MLPH INHBB CAV2 NRROS GOLM1 MEF2C ANXA10 CTSA LAPTM4B CYFIP2 FLI1 TLCD1 SPATS2L FUCA2 TIMP3 ICAM2 TPM1 ALDH5A1 FILIP1L TCF7L2 RNF128 COPZ2 CFL2 FAM114A1 IFI27 S1PR4 CBFA2T3 MTCL1 DCBLD2 COL4A5 PRSS23 MVP HEBP1 MITF AKR1C1 F2RL1 PHLDA1 HCLS1 KRT81 FSTL1 BATF TP53I3 TEAD4 FAM20C SELL KRT7 EPS8 COL1A2 MAP1B MICALL2 RUBCNL ADORA2B TIMP2 THSD4 C3 RGS20 DOCK10 ACAP1 TCEAL9 N4BP2 FBXO43 SLC43A1 S100A6 KDELR3 BACE2 RAB13 LIG1 CD70 ALDH1A3 DSPP MECOM ANXA4 SERPINH1 PLCL2 SUSD3 ERRFI1 LEF1 GPRC5C TMEM131L ATAD5 GEM CALU SLC38A5 E2F2 DHRS3 AGR2 CLEC2B VEGFC CCND3 ME2 HMGB1 PHLDB2 TMEM40 FTH1 PTPN7 MYO1G HES1 RCSD1 BCL11B CAVIN3 DOCK11 TBC1D2 MGAT4B C19orf33 LGALS1 FLNB STC2 TOP2B COL7A1 ASPHD1 ZNF711 CLDN1 TNFRSF12A HLA-DQB1 TNFSF13B ITGB2 GAS2L3 KLF4 RFXAP S100A16 PLEKHO1 N4BP2L1 CYP24A1 GPRC5A LPXN SNX9 PAG1 TUSC3 ANXA2 TPBG CD9 ACSL5 CALD1 TBC1D10C ZNF107 DUSP1 FLNC MYB APOBEC3B SOX9 TSPAN4 RHOBTB3 THBS1 PITX2 SDC2 PYCARD NMU BLVRB LUM PCBD1 PRKD1 IL2RB PXK ZFP82 ELF1 NUPR1 LAMA3 RRAGD MFNG MYO1C SELENOW NRN1 OPTN CDC25A ARHGEF10 MCM2 PYGL MYO6 GNA11 ENAH QPCT CHST11 ARHGAP30 SIX4 TGFB1I1 IFITM3 KRT17 DUSP4 SH2D4A CSK TMC4 PPP1R13L HSPA1A AVPI1 AKNA INHBA TSPO ITGB1 TIFA INPP1 RARRES1 RHEX MOCOS CBR1 RHBDL2 ADGRL2 SERPINB6 SLC25A19 CST3 NTN4 RGS16 SLC17A9 RAB11FIP5 RASEF ADAM9 CRIM1 SSBP2 SH2D3C PLXNB2 FNDC3B ADGRA3 GPX2 FOS LGALS3 GPNMB CDCP1 TNFAIP8 LY6K METRN HIBADH RAB39B EBP ADAMTS1 CTSS TBX3 FBXO32 CCDC80 BDNF TNC RNASEH2B CTSV AGRN C4orf46 ORC1 KRT14 CXCL1 ARID3A NFATC3 GYPC CACNA2D3 SNAI2 SFN AHR PLBD1 POPDC3 LAT S100A13 CD55 WWC2 RAC2 GULP1 RTL8C LMO2 S100A2 PDIK1L MX1 HTRA1 LCP1 FAM241B MYO1B ITGA3 FNBP1 GSDME MSANTD3 HES4 TUBB6 SERINC2 MANBAL SHROOM3 FN1 LAPTM5 WIPF1 CDH2 POLQ IER3 CDH1 MAP4K1 ARHGDIB FOSL1 RAI14 NINJ1 NQO1 SLC67A1 CDH3 LARP6 PTPN22 XYLT1 ASPH MND1 CDC42EP3 KRT6A RNASE4 ANXA1 BMP4 MATK PROSER2 SQSTM1 CXCR4 AEBP1 IGFBP6 PDE7A SERTAD4 ZNF22 C1S ABCC3 PLEK2 ESRP2 RAB25 GRK3 TMEM45A SCG2 IFT43 LAMB3 TSPAN13 SGK1 ASAP2 P3H4 VAV1 LAT2 CLIC3 CYB5R2 HMGN5 ADRB2 SLC43A3 SPARC MYL9 SLCO1B3 BAHCC1 NCKAP1 NECTIN2 BIN1 EDN1 CFAP251 TSPAN6 SERPINB1 PRRG1 EVL ELF3 CEMIP2 MBOAT2 APOBEC3G AJUBA AMIGO2 NHSL3 TPM2 LGMN CEP15 LAMP5 CDS1 CA12 MOB3A GFI1 CAPN2 KRT5 CCN2 IGF2BP2 NR2F2 CD53 CNN3 CDC14B F3 MXRA7 RUNX3 RAB31 CYBA EGFR FHL2 GCSAM GPC1 EPCAM COCH NLRC3 HHEX TACC2 FKBP10 COL12A1 CAVIN1 CAP2 IQGAP2 ALPK2 EGR1 TCEAL3 PTGR1 SQOR PTGFRN JAKMIP2 DIP2C DNAJC12 DOCK2 HLA-DRB5 HTATIP2 FERMT2 PNPLA3 CORO7 AP1M2 AREG SNX24 WIPI1 TUBB3 ADM PTPRK RABGAP1L FJX1 BATF3 TFAP2C LRRC8C ARMH1 WDFY4 GRAMD2B GMFG RBBP4 COL16A1 MYOF TSPAN15 PTPRC ANXA5 GALNT11 ITGA4 HVCN1 KIFC3 CDKN2C MYCBP2 SEMA3C SDC4 ENC1 MYO1E CEBPD SERPINE2 METRNL CKAP4 RBM38 TSKU CYFIP1 CLEC11A LGALS3BP PVRIG WWTR1 LBR JUP RASSF4 CCDC28B SRPX GNAI1 RAB17 SEC11C CD44 FERMT3 ZNF708 CADM1 FGFBP1 RHOD GZMB CAST LYPD6B BAIAP2L1 MPP1 COL8A1 APP GSN RHPN2 TWF1 LMNA ITGAV SUMF1 ADA COL4A2 TFPI CTSZ CTTN LDHB KRT19 SDC1 CSF2RB KRT13 ARHGAP4 IGFBP2 AKR1C2 KRT80 ITM2A SPRY2 TJP1 EMB RAB32 SULF2 LITAF TFPI2 ARHGAP45 ID1 AHNAK2 ZNF100 ALDH2 ATP9A PINK1 FES PTPRF SRPX2 FOXC1 FOXQ1 CD83 SYTL2 SYK CELF2 NELL2 STAT5A PPIC ITGA2 FLRT3 DPCD BHLHE40 ST6GALNAC2 PMEPA1 TMEM51 APBB1IP EPB41L4B C1R CD247 FZD6 EMP1 FMNL2 LSR PAM OSBPL1A LMNB1 ALK LAMB1 CD276 TM4SF1 BLM KLF5 MET AKAP12 RASSF2 SMARCA1 DUSP23 SCEL CDA PTGES IL13RA1 CARD8 ZNF92 SLA PLOD2 MATN2 MMP1 ARHGEF5 TNNT1 PPARG KHDRBS3 GBP3 PTPRM SIPA1L2 FRMD6 TOM1L1 CD3D CENPU IFI6 USP44 CPE ANK3 TSC22D1 NPDC1 PRR15 AFAP1 FAM43A PLEC LYL1 GTF2IRD1 MIMS2 SLFN11 PAPSS2 PIK3CG PPP1R26 WASL DUSP5 CD151 MYC PLAU PTK2 LTBR GAS1 NASP DCK MPZL2 ITGA6 RASAL3 RFTN1 DEF6 IL2RG MGLL BEND5 ARHGAP29 ITPRIPL2 UACA TACSTD2 TNF NAV2 DSG2 LY75 CD74 MDK TANC1 SGCE DOCK8 COL5A1 CENPV MMP7 PDLIM1 NUP210 GALNT3 PDGFC TAF5 THAP10 TMBIM1 DAB2 ATF5 MPDZ FAT1 TRIM47 MEIS1 MISP ACSS1 COL17A1 GIPC1 GAS6 CD48 SLC16A4 ZBTB38 COL18A1 ACTN1 SATB1 PLK2 IRAG2 VRK1 BLVRA TRIP6 IFIT1 FOXL2 EFNA1 SRGN PGAP4 S100A14 SAMSN1 PRNP EVA1A GNA15 ODC1 E2F8 PLAT CAMSAP2 NECTIN3 RBFOX2 LRP11 SACK1H EFEMP2 SRXN1 UGT3A2 HLA-DPA1 TESC PIK3AP1 CNTRL UGCG P4HA2 STAP2 TMEM170B MYO1F S100A10 LCK ZNF462 RRAS LIMCH1

Column: 41598_2025_23435_MOESM8_ESM.xlsx-5-FU_CNA-Gene_Symbol; 41598_2025_23435_MOESM8_ESM.xlsx-5-FU_Mutation-Gene_Symbol
Genes (643): AREG DYNLL1 NQO1 SDC4 MARCKS HS3ST4 ACAP1 FARP1 HSPB8 HLA-DQB1 F3 CTSZ PIK3AP1 HSPA1B PTPN6 SLC16A4 FERMT3 LMNA PTK2 SHROOM3 IQGAP2 UGT3A2 ANXA4 ARHGEF5 TMEM131L DAB2 BEND5 JUP PLEK2 CD276 CDH3 PIMREG SPINT2 FERMT2 CYFIP2 TRIM2 SGK1 CNN3 TNFRSF11B ADA PDLIM1 EDN1 TMBIM1 CDH2 GCSAM IFI27 RBM47 CXCL1 CRIM1 TM6SF1 CLEC2D KLF4 CRIP2 COL1A2 BIN2 FN1 ANKRD1 TMEM45A CTHRC1 RUBCNL NIBAN2 TRIP6 DEF6 ABCC3 CDC42BPB MFAP4 NFE2L2 FBXO32 IFTAP CDKN2A CD3D TCIM NCF2 NPDC1 GALNT11 ARHGAP29 ITGB5 LIMCH1 MTCL1 FZD6 MGLL FAM114A1 TBC1D10C LPL MYO1C TNNT1 AVPI1 CPE FSTL1 HLA-DPB1 IGFBP6 VAMP8 ZNF22 GNG7 RAG1 PDE7A SERINC2 UACA N4BP2L1 TSPAN33 EBP SLC17A9 ANXA5 EMP1 ASPHD1 HSPA2 ALDH1A1 PXK PRKCB CDS1 EPSTI1 DSPP PTPN22 PAG1 MYLK ATP1B1 AHNAK CAV2 ITPR1 TUBB2A GMFG CFL2 HLA-DPA1 AXL LAMB1 BAIAP2L1 KLF5 CENPV GSN PTPRF FAM241B FOXC1 TSPAN8 PPP3CA GOLM1 DSG2 CAMSAP2 ATP9A KRT15 BAMBI ENAH SEMA3C SUSD3 TAF4B CCL3 TRAF3IP3 CXCL2 POU2AF1 FUCA2 PLPP2 SPR TCF7L2 DUSP2 EPCAM HACD1 BACE2 ADGRA3 PTGFRN SYTL2 UPP1 AKR1C2 DUSP4 YAP1 PLOD2 LAPTM5 POU3F2 TPST1 SEMA3A ST14 CEP15 PLBD1 SLAIN1 S100A13 MITF KRT8 BCL11B SATB1 WIPF1 ID2 LARP6 COL4A1 ALDH1A3 FGFBP1 CBFA2T3 ANXA6 IGFBP2 COL3A1 DHX32 S100A14 AKR1C1 FMNL2 OSBPL1A AJUBA FES VEGFC AKNA PLCL2 COL18A1 RAI14 TM4SF1 MBOAT2 NUP210 FAT1 TNFAIP3 TUSC3 MEX3A RNASEH2B PMP22 CLIP4 MEF2C COL4A2 SLC43A3 ATP8B1 HYI SOX9 PRXL2A TNC BLVRA KRT81 ESRP2 PAWR GRAMD2B PTPRK ITGB1 RRAS EMP2 EFEMP1 PDGFC CD44 GPX8 LGALS3 LY75 NFIB INHBB SRGN CYBA PTN ARHGEF10 ID4 LEF1 PINK1 MGST1 WWC2 EFNA1 CD74 IER3 WWC1 RBM11 LGALS3BP KRT18 RAB32 DDR1 LAMB2 HTATIP2 MYO6 ADAM9 TANC1 GIMAP2 CHAT IFI30 CTSL METRN MYO1G NLRC3 MECOM PLEKHO1 CD9 SIX4 CALD1 S100A16 RGS16 PSMB9 ALDH5A1 TSPAN4 TMEM51 PPARG SDC2 ADM LMO2 HSPA1A SACK1H LYL1 RASAL3 RND3 FOXQ1 PRSS23 CCL28 E2F2 CTTN VASN CCDC28B GNG12 FNDC3B HES1 CORO1A GPRC5C S100A4 TGFBI S100A6 MYO1F PHLDA1 CTBP2 FBXO43 CARD8 SYK PPIC TACC2 IFIT1 PVRIG CD70 DHRS3 ACSL5 PDP1 SCARB2 MEST MND1 TIFA MOCOS RUNX3 C19orf33 NRROS LSR TESC RGS20 CTSB SNX7 MAP1B ASPH CTSS CCDC80 SLFN11 CTSV PROSER2 IFI16 ICA1 NMU C3 LPXN BDNF ACTN1 LOX GYPC VIM JUN IFI6 MOB3A TGIF1 RAB25 TMEM98 CELF2 AMIGO2 MET CASP1 GDF15 IRAG2 IRF8 FOSL1 RAB13 SSBP2 ITGA2 ITPRIPL2 STARD10 TNFRSF12A NECTIN3 CHI3L2 NRN1 C1R PLK2 CLDN1 WLS COL8A1 SNAI2 PHLDB2 ME1 MAGI1 ARID3A TOM1L1 TSC22D1 MYO1B AEBP1 CLDN4 CDCP1 JAKMIP2 TNFSF13B RASSF4 DUSP23 XYLT1 TNFRSF21 CAPN2 ANXA1 TNF TBC1D2 MATN2 CD55 NECTIN2 MYB PREX1 TUBB6 RABGAP1L SULF2 SHTN1 CDH1 OAT AHR BAHCC1 MICALL2 ZNF462 PTGR1 GALNT3 PLAT WIPI1 MLPH SH2D4A SERPINH1 SLC43A1 SERPINE1 GAS2L3 SNX9 RAB34 CLDN7 RILPL2 RHOBTB3 PPP1R26 MGST2 RAB17 CKB PTPRC DOCK2 C16orf54 CKAP4 VAV1 PXDC1 ITGB2 SH3PXD2B ITGA4 GNAI1 GLCCI1 MAP4K1 RASSF2 POGLUT3 EVI2B DOCK10 TIMP2 RAB31 GATA6 EGR1 HLA-DMA PAPSS2 BCAR3 LGMN TFPI KLK1 TEAD4 TJP1 PXDN PCBD1 FKBP10 PRKD1 GSTA4 ITGAL MGMT APBB1IP LAMC2 NCKAP1 PCDH9 THBS1 C1S CD151 P4HA2 AASS ST8SIA4 NTN4 TRIM22 PRKAG2 GAS6 CCN2 RCSD1 S100A2 PLEKHA1 SAMSN1 MEN1 BLVRB AP1M2 TUBB2B ITGA6 STAG1 BMP4 SOWAHC PARVA SFN GPC2 KRT80 LAPTM4B KRT19 NLRC5 TWF1 FLNC TSPAN13 PLCG2 HOXD13 ANXA3 SERPINB6 FLI1 LRRC8C SQOR STAT5A LAMA3 FTH1 DCBLD2 B3GALNT1 WDFY4 EPS8 RFTN1 NAV2 BATF3 SDC1 SGCE CHST11 CNTRL AKAP12 HCLS1 TPBG HVCN1 CAP2 BAG3 SERPINB1 ST6GAL1 LYN AGR2 ASAP2 GULP1 NUPR1 BATF SRXN1 NRIP1 STAP2 NR2F2 BST2 TMC4 PAM ATF5 LOXL1 ANXA2 PALLD CCND2 ICAM2 CD48 PTPN7 TACSTD2 CD53 FOS AIM2 POPDC3 TPM1 EXT1 UGCG IGFLR1 NT5E TGFB1I1 HK1 PLPP3 ERRFI1 LAMC1 FRMD6 APP ELF3 PPM1H ID1 STEAP1 PIK3CG KRT7 GIPC1 HTRA1 RAB11FIP5 SERTAD4 THAP10 SPARC ARHGAP45 LUM TLCD1 ARHGAP30 CD59 LTBR GPRC5A BCL9L YES1 EMB LIMA1 ARMH1 TLE1 PTPRM P2RX5 LRP11 PYGL BLM CXCR4 EAF2 FHL2 GPX2 GNA11 SVIL SERPINE2 EPHA2 ELF1 FNBP1 ADORA2B WWTR1 GAS1 CTDSPL MYBL1 AFAP1 PLAU SPATS2L P3H4 MAP7 FJX1 ST6GALNAC2 KRTCAP3 GTF2IRD1 LAT2 IGF2BP2 ADGRL2 RASEF SEPSECS NELL2 ADAMTS1 CORO7 FAM117A CSK DENND2D CCND1 ARHGDIB MYOF CTNNA1 TNFAIP8 MDK QPCT RHPN2 PPP3CC RBM38 AHNAK2 PNMA8A RHOD

Column: 41598_2025_23435_MOESM8_ESM.xlsx-Gemcitabine_CNA-Gene_Symbol; 41598_2025_23435_MOESM8_ESM.xlsx-Gemcitabine_Mutation-Gene_Symbol
Genes (652): BACE2 MAP4K1 LARP6 BCL11B CTHRC1 MGLL TEAD4 FLI1 PLOD2 LY75 FKBP10 EMP1 POGLUT3 MYOF TSPAN13 DLC1 COL8A1 SLAIN1 PLPP3 TMBIM1 BAMBI LOX ELF1 GTF2IRD1 DUSP4 S100A13 CLDN1 LYL1 CORO1A SYK TGIF1 HLA-DQB1 NUPR1 EFNA1 EDN1 AKR1C1 PTPN22 RAB17 SPATS2L RBM11 IFTAP IGFLR1 KLF5 ITGB1 RUNX3 ADAM9 TNFRSF21 CCN2 TRIM22 PLAT LAT2 CFL2 P4HA2 UPP1 PLPP2 BMP4 FTH1 CEP15 IFI27 AJUBA PREX1 CBFA2T3 EFEMP1 MGST2 AKNA SH3PXD2B SLC16A4 HEBP1 RAI14 PAPSS2 ENAH GULP1 ARHGEF10 SACK1H YAP1 CYFIP2 POPDC3 NLRC3 ALDH5A1 DHRS3 PDP1 ANXA4 CD74 CCDC28B LAMC2 DENND2D TSC22D1 PTPRC SQOR MICALL2 STAT5A B3GALNT1 MEST PAM LMO2 CD3D MOB3A STAP2 TESC IFI6 DUSP23 PROSER2 SEMA3C CTBP2 C3 RHOD LCP1 E2F2 MYO6 WWTR1 GIMAP2 TPBG CASP1 TUBB2B ANKRD1 ARMH1 SULF2 PLEKHA1 PTGR1 SERTAD4 CAPN2 SDC2 GLCCI1 C1S VIM CRIP2 PDGFC PTPRF KLF4 SERPINB1 GPX2 GNAI1 MEX3A DUSP2 OSBPL1A SERPINH1 CD53 CPE NIBAN2 SGCE CSK SLC17A9 FN1 ASAP2 P3H4 FERMT2 ADGRA3 ICAM2 SCARB2 CTSL CDH1 PTPN7 GRAMD2B CST3 BDNF PRKD1 CDKN2A TNNT1 KRT81 RILPL2 ESRP2 BATF3 OAT LIMA1 CTSS CALD1 SLFN11 DSG2 ITGA2 TNFSF13B HTATIP2 ANXA6 TUBB2A SHROOM3 RCSD1 FARP1 PAG1 CD55 DAB2 FBXO32 MYO1B FAM114A1 TM4SF1 RRAS ST14 IFIT1 STARD10 CELF2 CXCR4 TACSTD2 SRXN1 BLVRA TIFA MEF2C NCF2 FRMD6 KRT80 EGR1 FBXO43 TRIM2 PRSS23 QPCT ARHGAP45 RFTN1 CLDN7 PPM1H LGALS3BP KLK1 ITGA4 EVI2B SHTN1 FZD6 ACTN1 CXCL1 N4BP2L1 ANXA5 COL4A2 VAV1 TIMP2 STEAP1 CCND1 GSN GAS2L3 HSPB8 DSP CNTRL LMNA TMC4 SOX9 DOCK10 C16orf54 PLAU RAB13 NRIP1 ACSL5 IGF2BP2 LAMC1 AHNAK2 CHI3L2 ST6GAL1 TJP1 CDH3 CTDSPL TLCD1 MAP7 TLE1 PIK3CG ENC1 C19orf33 CTTN FOXC1 NECTIN2 TUBB6 AKAP12 VAMP8 HSPA1B PSMB9 SH2D4A ATP1B1 SH2D3C CAMK2N1 NTN4 COL1A2 PPP1R26 IGFBP6 FOXQ1 BLM FES BEND5 LYN PMEPA1 ANXA1 ARHGAP30 LAMB1 ACAP1 HACD1 SPINT2 IRF8 FLNC WWC2 BST2 CYBA SIX4 TMEM98 CCL3 BIN2 PTPN6 BAG3 PARVA FAM241B JAKMIP2 SSBP2 PTPRM LIMCH1 C1R WWC1 POU3F2 NECTIN3 RBM47 ADAMTS1 PIMREG CDS1 NMU TRIP6 CDCP1 WIPI1 CARD8 MYO1F PTN COL4A1 NAV2 AP1M2 MFAP4 IFI30 RABGAP1L RBM38 CCDC80 APP CD70 LSR HLA-DMA LUM TNFRSF11B SLA RAB34 CKB ITPRIPL2 NUP210 AEBP1 TMEM45A PHLDA1 CRIM1 PLCG2 TFPI RAB25 RAB11FIP5 IRAG2 MIMS2 FNDC3B ZNF22 ADGRL2 ME1 RHOBTB3 XYLT1 TGFBI AXL SPARC WIPF1 WDFY4 SCG2 RUBCNL S100A14 CD44 S100A2 AREG EAF2 UGT3A2 FJX1 MAP1B KRTCAP3 LAPTM5 CD151 CEBPD NRROS POU2AF1 HES1 SDC4 SRGN PPP3CC LTBR EPHA2 PLEKHO1 CLIC3 VASN PRXL2A ASPHD1 FMNL2 ARHGEF5 RHPN2 ST6GALNAC2 EPS8 UGCG CAP2 EXT1 DHX32 PTGFRN TCIM CLDN4 ITPR1 FUCA2 AIM2 AASS LGMN ATP8B1 TSPAN8 CAMSAP2 ELF3 ZNF462 AVPI1 SLC43A3 RAB31 FAM117A EMB FAT1 APBB1IP SERPINE1 F3 CHST11 CLIP4 CORO7 HOXD13 RND3 CDC42BPB LAMB2 IQGAP2 CNKSR3 ADM GALNT3 RAB32 SFN PHLDB2 RASSF2 ST8SIA4 TUSC3 PINK1 HS3ST4 HCLS1 SAMSN1 NR2F2 PNMA8A NCKAP1 ITGAL ATF5 LRP11 ITGB2 GCSAM SH3D19 DOCK2 PXK MBOAT2 ID4 EPSTI1 P2RX5 KRT19 CD9 NELL2 MATN2 PIK3AP1 EMP2 BCAR3 SEMA3A BAHCC1 UACA LOXL1 IER3 ITGB5 PXDN CLEC2D NRN1 JUN KRT15 SLC43A1 VEGFC RIN2 SYTL2 GNG7 TNC SERPINB6 SNX9 MET CD48 GAS1 RASAL3 RAG1 PLBD1 TNFRSF12A ARHGAP29 FERMT3 ANXA2 SPRY2 SELENOW SNAI2 HLA-DPB1 GPC2 SUSD3 ABCC3 PDLIM1 TBC1D10C MYB THBS1 GATA6 PLEK2 MITF ARID3A MLPH FGFBP1 HTRA1 FSTL1 ITGA6 IFI16 PAWR TM6SF1 PRKCB TWF1 CENPV ICA1 TNFAIP8 TOM1L1 FOSL1 PTK2 MGMT TANC1 EPCAM S100A16 LGALS3 SATB1 ARHGDIB GMFG SPR PDE7A TMEM131L SERINC2 RGS20 CDH2 S100A10 BATF NQO1 AFAP1 KRT18 YES1 HLA-DPA1 INHBB HOOK1 AHNAK MGST1 CTSV TMEM51 LPXN TPST1 GSTA4 TBC1D2 GPRC5A ALDH1A3 IGFBP2 BLVRB ATP9A PCDH9 BCL9L COL18A1 TGFB1I1 FOS ADORA2B HSPA1A PYGL CKAP4 GNA11 AMIGO2 MYLK PPARG MTCL1 HYI ERRFI1 S100A4 FHL2 GPRC5C NFIB JUP BAIAP2L1 ID2 MND1 CAV2 MOCOS THAP10 TCF4 GOLM1 PALLD CCN1 NPDC1 COL3A1 TSPAN33 PCBD1 PLCL2 S100A6 CTSB TNFAIP3 LAPTM4B ALDH1A1 GAS6 TSPAN4 PMP22 METRN AHR MECOM PRKAG2 LEF1 DDR1 ADA SOWAHC DEF6 CXCL2 PVRIG LAMA3 CTNNA1 MARCKS NT5E RASEF ID1 DCBLD2 PLK2 ASPH CTSZ TAF4B KRT7 HVCN1 GPX8 SNX7 MANBAL PPIC KRT8 NLRC5 FNBP1 SGK1 HSPA2 PXDC1 AGR2 RNASEH2B CNN3 TPM1 TRAF3IP3 WLS MYO1C SVIL CD276 LRRC8C CCND2 CD59 RGS16 GDF15 GNG12 GIPC1 SDC1 AKR1C2 GALNT11 TACC2 SERPINE2 TNF MYBL1 PTPRK MYO1G ANXA3 GYPC MDK

Column: 41598_2025_23435_MOESM8_ESM.xlsx-Cetuximab_CNA-Gene_Symbol; 41598_2025_23435_MOESM8_ESM.xlsx-Cetuximab_Mutation-Gene_Symbol
Genes (708): ARG1 VEGFC GRB7 KCTD1 MITF MYOF LGALS3BP PNMA8A GCSAM FARP1 TUSC3 LITAF SRXN1 SCEL LIMA1 TWIST1 EPB41L4A DUSP2 AKR1C2 CD27 DOCK10 DUSP1 WIPF1 LAMC1 ALDH3A2 CBR3 ANKRD1 CNTRL C1orf116 MATN2 TUBA4A DLK2 CASP1 OSBPL1A FOXQ1 CEBPD CFAP251 CDC42BPB GTF2IRD1 POGLUT3 CXCL16 DSC3 NAV2 TAF5 COL6A3 S100A2 RASEF TNFRSF21 ATP1B1 SNX7 SERTAD4 CRABP2 CSK AFAP1 GATA6 COL18A1 APP BTG2 NTN4 NMB KRT6B MICALL2 SEMA3A SERPINE1 FERMT1 LAMA5 MYO1B CADM1 MYLK SQOR CTNNA1 LLGL2 PTPN6 RBM38 TBC1D2 QPRT FZD7 FAM117A FHL2 MAP1B CHMP4C NUP210 ID1 HLA-DPB1 CDH3 MMP7 TFAP2C SEPSECS ZNF165 ITGAL COL8A1 ZNF750 LAMB3 CTHRC1 BNC1 SERINC2 FOXF2 ZEB1 ME1 C1orf198 SUSD3 CD9 RFTN1 FCRLA CPE LMNA CXCL2 TANC2 THBS1 ANK3 NECTIN2 PRSS8 TGFB1I1 GRAMD2B GNA11 SSBP2 MYO1C RHOD PSTPIP2 RNASE4 IL1B GNPDA1 SIX4 PYGL HPCAL1 CTSS AXL GAS2L3 PRKCB KRT4 NIBAN2 CASP4 CDS1 TRIM47 RNF182 SDC1 PDGFC P4HA2 ZNF22 COCH MYO6 FGD6 TPBG ELF1 JAG2 FYN CORO1A MMP10 RAB31 ANXA1 PTK2 KLF4 CD53 SH3PXD2B ADORA2B STAG1 ITGB5 BMP4 MET LPXN HACD1 CAPN2 ARHGAP30 KHDRBS3 EPHA2 ACSL5 PMP22 MGAT4B ITGA6 CD109 PI3 MAP7 TGFBI TP63 MECOM KRT19 DSG2 ANO1 HES6 ZCCHC7 TMEM131L ZNF92 DNAJA4 SEMA4A PLPP3 NRN1 SACS TFPI PRSS23 LATS2 DSG3 RUNX3 RHOBTB3 DCK AHNAK GULP1 DACH1 NIBAN3 PLK2 THAP10 ST14 CYFIP2 FOS DUSP4 ARHGEF5 AJUBA TGFBR3 TRIM2 PLEKHA1 KRTCAP3 SGCE ABLIM1 LAD1 PTGFRN ERRFI1 CYP24A1 SPINT2 TJP1 GALNT3 MOCOS SORL1 TMEM40 P3H4 PIK3CG TAF4B LDLRAD4 CLDN4 MYO1G N4BP2L1 CD48 KRT6A SELL JAG1 ITGB2 RAB38 PATJ CORO2A FBXO27 ERP27 FNBP1 ATP8B1 JUN BHLHE40 LGALS3 NHSL3 PRSS16 SULF2 TUBB2A RGS16 CD74 CD22 ADAM9 ATP9A DAB2 HCLS1 TTF2 MUC20 MTCL1 GPRC5A AMIGO2 RNF130 RRAGD TLE1 FSTL1 TNFAIP8 MISP TNC CXCL1 IFTAP TCF7L2 FOXC1 SNX9 NFIB ITGB6 PAPSS2 KLF5 CD3D HLA-DMB ESRP2 SERPINE2 NR2F2 COL7A1 MYB TM4SF1 MND1 RAI14 RAB32 EDN1 PAM ITGA4 FUCA2 PRKCH DUSP5 TMC4 FOXA1 PLCL2 KRT7 KRT15 DMKN PHLDA1 DTX1 TNNT1 CRYBG2 P2RY2 IFIT1 PCDH9 LACTB2 STC2 COL4A1 RAB13 E2F2 TSPAN4 ASPHD1 GDF15 FCGRT SERPINB1 SYK EHF CBFA2T3 EGR1 DHX32 PDLIM1 CD72 DEF6 IL20RB KRT13 RAB17 KRT80 SCARB2 CELF2 MEF2C SOX9 PKP2 VAV1 FYB1 RUBCNL PRKD1 SH2D4A ADA ZBTB38 JUP ACAP1 CTSA VSNL1 CCDC28B ST6GALNAC2 KRT9 CEP15 LAT2 PVRIG TSPAN13 FNDC3B NECTIN3 SNAI2 FOSL1 YAP1 FZD6 MSANTD3 KRT18 TRIP6 LRRC1 RIPOR2 COL4A2 C3 TACSTD2 VIM C1R ZNF107 RAB11FIP5 CHI3L2 ENC1 ARHGAP45 PLEKHO1 DDR1 INPP1 GBP3 HSPA2 SPRY2 SERPINB6 BACE2 AKR1C1 RND3 PPP3CA NQO1 KRT23 PTPN12 LGMN PAG1 DHRS3 LY6K RCSD1 PIMREG DLC1 RAG1 MPZL2 ALDH1A3 RABGAP1L ALDH1A1 MAP4K1 PLEK2 DOCK2 SOCS6 AKNA KRT5 MXRA7 PLBD1 AKAP12 ZNF462 SSH3 NT5E GAS6 CCN2 PIK3AP1 PHLDB2 SLC43A1 INHBB BAMBI XDH DSPP TPM1 TSPAN5 ACTN1 SAMSN1 EXT1 GPX8 SLAIN1 FGFR3 PYCARD PDE7A RASSF4 CHN1 MICAL1 CST3 PTPN22 KLC3 NMU COL17A1 SYTL1 GCNT3 IFI16 FRMD6 EGFR F3 CALB1 GPRC5C GIPC1 IGF2BP2 LY75 LRP11 SFN ZFP82 GYPC FAP CDCP1 CLEC2D PLOD2 TUBB6 SPATS2L ANXA3 SDC4 TBC1D10C COL1A2 ENAH ADM FERMT2 PLOD1 LUM FAT2 RHOV EVI2B GNAI1 CCDC80 RAB34 RAB25 SPINT1 SERPINB2 SH2D3A NUPR1 DCBLD2 S100A10 TMEM45A LAMB2 PRKAG2 GLCCI1 POPDC3 PTPRM ARHGAP29 CDH1 PLAAT4 HMGB1 RGS20 FAM114A1 NPDC1 SNX24 LSR BAG3 STEAP1 BLVRA ARRDC1 C19orf33 HK1 SACK1B MAPK13 CAPG EMP1 USP43 YES1 PXDC1 UACA S100A7 STARD10 LAPTM5 SOWAHC FLNC ALDH5A1 RASSF2 GPX2 GALNT18 SACK1H FAT1 F11R ALDH3A1 CKB ATF5 MIMS2 CD276 PRXL2A LOX GOLM1 LYPD3 FBXO32 MARVELD3 CCND1 S100A16 LOXL1 RBM47 GNG12 CAP2 WNT10A DNAJC12 SPRR1B ANXA4 TMEM51 FN1 CTBP2 PYGB MGST1 RHPN2 ADGRA3 ICAM2 APBB1IP SERPINF1 OPTN PPP1R26 ST6GAL1 CRY1 TESC TMBIM1 FKBP10 OAT TOM1L1 PPP1R13L ARHGEF10 CA2 EPCAM PKP1 HVCN1 BCAR3 WWTR1 FLI1 UPP1 CALD1 CEMIP2 MBOAT2 RAB20 TRAF3IP3 NCKAP1 TEAD4 TANC1 RIMS3 HOXB2 INSM1 TIFA ASAP2 KDF1 AVPI1 ABCC3 PPARG CKAP4 TEX19 DSC2 SDC2 LAMB1 ARHGDIB KRT81 GSN LCK RHBDL2 NRROS SERPINH1 LAMC2 GRHL1 GALNT11 ANXA6 LYPD6B CTSV PLAU EFNA1 PTPRK RFXAP TRIB2 PLCG2 AHR MLPH KLK5 CTDSPL LTBR CHAT CGA GEM SHTN1 EPS8L2 S100A14 PLIN2 WWC1 DENND2D IRF6 CTTN SYTL2 PTPRF TIMP2 DDX60 PAWR AK4 NFKBIZ IRF8 FXYD3 CXCR4 TRIM22 PLSCR1 PLAT SLC44A3 HTRA1 CD44 CD59 BAIAP2L1 FERMT3 DUSP6 GBP6 EVA1A IRAG2 EAF2 LEF1 ITGB1 CNN3 ASPH SCG2 TNFRSF12A STAMBPL1 ELF3 CNKSR3 SVIL IRX2 AHNAK2 KRT8 TSPAN8 LCP1 ZNF100 ITPRIPL2 ASS1 GRB10 RASAL3 PLS1 TJP2 CDH2 KRT14 SLC67A1 CLDN7 PROSER2 KLK8 LIMCH1 ATAD5 MARCKS MMP14 TGIF1 TLCD1 ITGA2 BATF EFEMP1 LAMA3 LARP6 RRAS BDNF WLS PTPRC DPYSL3 TNFRSF11B SHROOM3 KRT17 EMB CRAT C1S QSOX1 LDAF1 SGK1 PALLD SEMA3C EPS8

Column: 41598_2025_23435_MOESM9_ESM.xlsx-GDSC_PDX_MITOSISi_EM-Gene_Symbol
Genes (848): PYGL IER3 FSTL1 RFTN1 SSBP2 TLE1 EVL LAT2 RAB38 PALLD ST8SIA4 MEF2C ARHGEF6 MYL9 MFNG DUSP5 GZMB FBXO32 YES1 KRT80 FTH1 GYPC STARD10 ALDH3A2 GULP1 UGCG BDNF MISP CHI3L2 SERPINB1 SLCO1B3 TNC SNX9 ADGRA3 POLQ CD151 CAMK2N1 MLPH PHLDA1 CBFA2T3 RHOBTB3 DLC1 NHSL3 ZNF107 KRT81 COL7A1 TWF1 CELF2 SQSTM1 SH3PXD2B MOB3A EGFR ADAMTS1 SNAI2 NECTIN3 CAVIN1 TNF KRT7 LAMC1 CLDN4 PLPP2 ARID3A GIMAP7 CAMSAP2 CA12 BAMBI FAT1 LDAF1 FZD6 PTPN12 PKP3 SEMA3C NEK6 CXCR4 DSG2 DUSP1 PLXNB2 CTSA S100A14 PAWR DUSP4 BAG3 EPB41L4B BMP4 ESRP2 GATA6 ARHGAP30 WIPI1 LRRC8C DOCK8 DKK3 DEF6 TMEM131L P4HA2 TPM2 MATN2 BCAR3 SOWAHC ANK3 DKK1 GDF15 RND3 PDIK1L CYB5R2 TSPAN6 CTBP2 TACSTD2 CAPN2 EFEMP1 FMNL2 FGFBP1 FN1 RAB25 SELENOM GPC1 DPCD LARP6 PINK1 CARD8 PTGES ARHGAP4 SHROOM3 LYL1 ATP1B1 BLVRB LGALS1 CDCP1 ANXA5 SAT1 SPINT2 PAM FAM114A1 WDFY4 MB CENPV ANXA3 PLAT ATF5 RNASE4 CAP2 TESC SUMF1 CELSR1 TNFRSF12A GPRC5C CRABP2 TCEAL3 WWTR1 CLDN1 RUBCNL PNPLA3 ITPRIPL2 LSR SLA S100A6 METRNL RAB31 PTPRM RARRES1 PLEC CDC42EP3 ITGA2 FLI1 PLS3 PIK3AP1 CRAT TSPAN8 GNA11 GEM CLEC2B HES4 NR2F2 PLOD1 ARHGEF10 PXK RHOD ENC1 ITGB5 APLP2 RUNX3 THAP10 FBXO43 FZD7 RIN2 ST6GAL1 HCLS1 CFL2 LY6K MANBAL N4BP2L1 IGLL1 TBC1D2 TBX3 ANXA2 CENPU TNNT1 TCF4 CYBA ATP9A MXRA7 COL8A1 CD44 MTUS1 CKAP4 LYPD6B SH3D19 LTBP2 IL13RA1 PTK2 SELL RCSD1 HCFC1R1 MT1E FOXC1 SH2D4A AXL TLCD1 PTPRC GSDME ACSS1 CAV2 TGFB1I1 EMB PXDC1 PRNP FAM241B KRT17 CFAP251 PLEK2 APOBEC3B TMEM40 MAP1B GCSAM TAGLN ALK PIR LAMB3 EAF2 GRK3 SRGN IRAG2 SDC4 NMU SPRY2 LPXN EXT1 DHRS3 SDC1 NUPR1 LGALS3BP FERMT2 TIMP2 NFKBIZ TFAP2C IL2RB RTL8C TRAF3IP3 ST6GALNAC2 ARHGEF5 LAPTM4B ARMH1 RAB17 GIMAP2 EPS8 NCKAP1 MTCL1 RBBP4 LAMC2 ARHGAP45 TP53I3 MYO6 EZH2 C3 MGLL DOCK10 CLEC11A PIK3CG CLIP4 HIBADH MPZL2 P2RX5 PAG1 FNBP1 MARCKS SRPX PDP1 PRR15 VRK1 SEMA3A FERMT3 MET ITGB1 C1R TOM1L1 UPP1 SAMSN1 RASAL3 ADA CXCL1 CD70 GAS2L3 SH2D3C NPDC1 HTRA3 COL16A1 EFEMP2 AJUBA THBS1 ZNF92 MICA STC2 DNAJC12 GALNT11 TMEM98 TFPI NRN1 CTTN CYP24A1 LAT CORO1A BIN2 ENAH COL4A2 GPX8 PTPRK KIFC3 PDLIM1 RABGAP1L SIPA1L2 FRMD6 TNFSF13B YAP1 COCH MYO1C COL4A5 SIX4 PRKCB BATF MMP1 PHLDB2 LIG1 TACC2 CSAG1 KRT6A COL18A1 SDC2 MITF MDK TUBB2A ARHGAP29 RASEF AEBP1 S100A13 PRKD1 PRSS23 GMFG F2RL1 FYN CAVIN3 N4BP2 HTRA1 S100A2 PRKAG2 HMGN5 MYO1G TUBB3 DSP HLA-DQB1 LOXL1 HSPA2 RHBDL2 KDELR3 SACK1H NUP210 ADRB2 OPTN PPP1R13L RGS16 CDH3 RAB39B PLEKHO1 CALD1 SCG2 CD276 LMNB1 LUM AGRN SGCE CDH2 CSF2RB FAM20C ADAM9 MYOF SLC43A1 KRT18 LY75 FOS CDA MAP4K1 BLVRA PLK2 LMNA AHNAK2 NAV2 LCK ZNF711 TBC1D10C RAB13 SFN CCL3 CCN2 CTNNA1 GOLM1 PLCL2 DOCK2 RHPN2 INHBB SRXN1 KRT15 SCEL LAMP5 TSPO SLC17A9 TIMP3 MID1 CD59 GSN METRN CAST PTPN7 MYC PLCG2 CCDC80 SLC38A5 FLNB ATP8B1 LMO2 TGFBI BACE2 SERPINH1 MGAT4B CEP15 SPARC USP44 RAB11FIP5 LEF1 SOX9 BEND5 IFIT1 HLA-DPA1 AGR2 TM6SF1 COL4A1 SHC1 HTATIP2 P3H4 PPIC RAB32 SLFN11 F3 EFNA1 BAHCC1 THSD4 MCM2 MOCOS ORC1 BHLHE40 HMGB1 OSBPL1A ANXA1 SERPINB6 GNA15 LDHB FUCA2 BCL9L GIPC1 BIN1 PTPRF S100A10 PACSIN3 FES EMP1 TMEM170B EVI2B STAT5A RRAGD TPBG MGST1 RNF128 KHDRBS3 KRT13 TFPI2 KRT5 PGAP4 SRPX2 TUBB6 CPE RAC2 ASAP2 GLCCI1 E2F2 ZNF22 CD74 TSC22D1 CDH1 LAMA3 RGS20 JAKMIP2 JUP FLRT3 PPP1R26 AP1M2 LGALS3 EPHA2 ME1 RAG1 COL12A1 ABCC3 TMEM45A DDR1 CST3 IRF8 MX1 PDE7A MBOAT2 MLF1 CCDC28B CTDSPL CLDN7 CYFIP1 CTSB MEIS1 AMIGO2 ALPK2 NINJ1 HSPA1A VAV1 PPARG LRP11 TIFA GPRC5A IFI6 HLA-DRB5 DCBLD2 EMP2 AKR1C1 PYCARD HEBP1 SEC11C ASPH LIMCH1 GALNT3 SPATS2L INHBA FOXL2 ALDH5A1 SGK1 C19orf33 IGFLR1 MYO1B PITX2 BCL2 ADM LGMN TSPAN15 FAM117A SYTL2 CDKN2C SNX7 SLC67A1 UACA LBR PLEKHA1 GPX2 NTN4 ODC1 DOCK11 LIMA1 ID1 HSPB8 RHEX KLF4 QPCT ITGA3 TNFRSF11B UGT3A2 DUSP2 SLC16A4 ELF3 AKNA TMEM51 SLC44A3 PLAU FNDC3B SUSD3 ZFP82 CTSZ IGFBP2 MVP IQGAP2 KRT14 CTSV CEBPD EVA1A ERRFI1 ADORA2B CLIC3 FLNC CD109 KRT19 TRIM47 NCF4 CD55 PRXL2C INTS6L PTGFRN BAIAP2L1 NLRC3 GNG12 DPYSL3 RRAS CCND3 FHL2 IL2RG SQOR CDC42BPB MND1 CBR1 DUSP23 ICAM2 CHST11 TSPAN4 TANC1 GPNMB KIF15 FAM43A TMC4 PLBD1 CDC14B PTGR1 TAF5 IGF2BP2 MYO1E S100A16 CEMIP2 SELENOW C1S TPST1 GRAMD2B IFI27 AKR1C2 AVPI1 CCND1 SERPINE1 RAB34 LITAF COL5A1 SATB1 BTK NASP CYFIP2 SERINC2 SERTAD4 PROSER2 XYLT1 CD83 C4orf46 COL17A1 SLC43A3 GNPDA1 COPZ2 WLS PVRIG TJP1 VEGFC APOBEC3G POU2AF1 AFAP1 ADGRL2 KLF5 ALDH2 ASPHD1 TGM2 SVIL AREG MUC20 BLM RBPMS MICALL2 ACSL5 ZNF100 SLAIN1 PLOD2 TM4SF1 ITGAV CD9 GTF2IRD1 NFIB LAYN TOP2B SMARCA1 SPR RAMP1 EPCAM IFITM3 TNFRSF21 NIBAN2 TUSC3 GAS1 ZNF462 DHX32 MMP14 PTPN6 HSPA1B CNN3 TWIST1 CORO7 SLC25A19 CD247 RASSF2 INPP1 PAPSS2 CDS1 FILIP1L TNFAIP8 IGLL5 COL1A2 RBM38 STK10 STAP2 LAMB2 DIP2C ANXA4 FJX1 ZBTB38 BATF3 NECTIN2 CACNA2D3 BCL11B MYB DCK C16orf54 CCN1 SNX24 LTBR PMP22 MIMS2 PMEPA1 RFXAP JUN MYO1F EDN1 TRIP6 TSPAN13 MECOM TCEAL9 NELL2 GNAI1 WWC1 CTSL LCP1 ANXA10 ITGB2 MYLK PRRG1 ALDH1A3 MATK ACTN1 LAPTM5 BEX1 GFI1 RBFOX2 TMBIM1 PTPN22 APBB1IP CDC25A FKBP10 CSK TMEFF2 TSKU MMP7 POPDC3 RNASEH2B ATAD5 AKAP12 TGIF1 CNTRL CRIM1 FOSL1 TPM1 GBP3 ITGA6 APP SYK NRROS GAS6 MYCBP2 DAB2 KRT8 PCBD1 MPP1 MPDZ FOXQ1 TRIM2 PLPP3 SERPINE2 HVCN1 NQO1 NFATC3 EGR1 ARHGDIB CALU ZNF708 HES1 NT5E CD53 PLAUR TEAD4 CXCL2 LAMB1 ACAP1 CADM1 SULF2 WWC2 ELF1 IGFBP6 AHR ITM2A PARVA RBMS3 STEAP1 MICAL1 AHNAK ITGAL PDGFC MSANTD3 WASL E2F8 VASN IFT43 CD3D CD48 S1PR4 WIPF1 HHEX CTSS RAI14 ITGA4
